Paper: PMC12008445
Gene lists read by software from the paper's tables and supplementary files (Rummagene). Names were converted to human gene symbols, whatever the organism studied; row order is not kept.

Column: AME2-8-649.nxml-TABLE_1-Gene
Genes (15): ATP6V1C2, CETP, COXFA4L3, DBT, DDIT4, IFI6, LEP, MCUB, MRPS6, MYC, OAS1, OLR1, RSAD2, SESN2, TBP

Column: AME2-8-649.nxml-TABLE_2-Gene
Genes (14): ATP6V1C2, CETP, COXFA4L3, DBT, DDIT4, IFI6, LEP, MCUB, MRPS6, MYC, OAS1, OLR1, RSAD2, SESN2
